Gene lists read by software from the paper's tables and supplementary files (Rummagene). Names were converted to human gene symbols, whatever the organism studied; row order is not kept.

Genes (9): IGF2R HMOX1 PSMC5 UBA1 GNPDA1 FASN CNN2 TLN1 G6PD
Column: aging-07-816.nxml--Unnamed_1
Caption: PSMC5, and VAT1, involved in catabolism and vesicle trafficking, several metabolic enzymes including FASN, G**6**  Proteins of the catabolic stroma signature and their contribution to CAF transformation, metabolism, antioxidant response, autophagy and vesicle traffickingUBA1PSMC5IGF2RVAT-1 VAT1HMOX1CNN2TLN1GNPDA1G6PDFASN

Genes (32): ATP5F1A ATP5PB COX6C ATP5PF VDAC1 COX5A PRDX5 AIFM1 ACO2 COX6A1 COX17 GPD2 COX5B NDUFB10 NDUFV1 NDUFS1 PARK7 OGDH ATP5PD CYCS SOD2 NDUFV2 CYB5R3 APP UQCRB HSD17B10 UQCRC1 NDUFS7 ATP5F1B SDHA VDAC2 SDHB
Column: aging-07-816-s003.docx-0-MITOCHONDRIAL_DYSFUNCTION_1
Caption: numerous proteins involved in all oxidative phosphorylation complexes (Table 2) and mitochondrial function proteins (**Table S1**)

Genes (17): ELOVL1 FASN ACAA1 ACOT9 HADHA ECI2 HADHB HADH ACLY ACSL1 ACADM ACSL4 ACSL3 ACADVL FADS2 HSD17B10 HSD17B4
Column: aging-07-816-s003.docx-1-MITOCHONDRIAL_FATTY_ACID_BETA-OXIDATION_1
Caption: numerous proteins involved in all oxidative phosphorylation complexes (Table 2) and mitochondrial function proteins (**Table S1**)

Genes (38): USO1 SNX18 PICALM CLTC SEC61B COPB1 VPS35 SNX9 ACTR1B DPP4 VPS13B SEC24D RAB5C TFRC CLTA LRP1 COPB2 CLTB GOLGA3 CAV1 SEC31A GOLGB1 RAB7A SEC61A2 CLINT1 CLTCL1 SEC23B SEC23A CTTN SCAMP4 ERC1 DCTN2 SEC22B SNX3 SEC61A1 VPS29 VAT1 COPA
Column: aging-07-816-s003.docx-2-Vesicle_Formation_and_Trafficking_1
Caption: numerous proteins involved in all oxidative phosphorylation complexes (Table 2) and mitochondrial function proteins (**Table S1**)

Genes (36): PSMD2 USO1 HLA-C UBAP2L MYCBP2 PSMC5 HSPA6 HSP90B1 HSP90AB1 HSPE1 PSMC4 HLA-A UBA3 USP33 UCHL1 HSPA8 HSP90AA1 PSMC3 HSPB1 PSMD4 PSME3 PSMA7 PSMC2 HSPD1 HSPA5 HSPA9 HLA-B HSPA4 PSME1 PSMC6 PSMD7 HSPA2 USP5 UBA1 PSME2 PSMD11
Column: aging-07-816-s003.docx-3-Protein_Transport_and_Ubiquitination_1
Caption: numerous proteins involved in all oxidative phosphorylation complexes (Table 2) and mitochondrial function proteins (**Table S1**)

Paper: PMC4637208
